Paper: PMC4771175 (part 19 of 21)
Source: Rummagene, which extracts columns of genes from supplementary tables. Genes are given as human symbols even where the study used another organism, and not in the table's order.

Column: pcbi.1004765.s016.xlsx-A_Reactome_gene_lists-Unnamed_730
Genes (8): GPC1, GSTM2, KSR1, OR51A2, OR7D2, RXRA, SEC61B, TLR9

Column: pcbi.1004765.s016.xlsx-A_Reactome_gene_lists-Unnamed_731
Genes (8): GPC2, GSTM3, KSR2, OR51A4, OR7D4, RXRB, SEC61G, STING1

Column: pcbi.1004765.s016.xlsx-A_Reactome_gene_lists-Unnamed_732
Genes (8): GPC3, GSTM4, LAIR1, OR51A7, OR7E24, RXRG, SEC62, TNFAIP3

Column: pcbi.1004765.s016.xlsx-A_Reactome_gene_lists-Unnamed_733
Genes (8): GPC4, GSTM5, LAIR2, OR51B2, OR7G1, SAP130, SEC63, TNIP2

Column: pcbi.1004765.s016.xlsx-A_Reactome_gene_lists-Unnamed_734
Genes (8): GPC5, GSTO1, LAMTOR2, OR51B4, OR7G2, SAP18, SEH1L, TNRC6A

Column: pcbi.1004765.s016.xlsx-A_Reactome_gene_lists-Unnamed_735
Genes (8): GPC6, GSTO2, LAMTOR3, OR51B5, OR7G3, SAP30, SEL1L, TNRC6B

Column: pcbi.1004765.s016.xlsx-A_Reactome_gene_lists-Unnamed_736
Genes (8): GPER1, GSTP1, LAT, OR51B6, OR8A1, SAP30BP, SEMA5A, TNRC6C

Column: pcbi.1004765.s016.xlsx-A_Reactome_gene_lists-Unnamed_737
Genes (8): GPR132, GSTT1, LAT2, OR51D1, OR8B12, SAP30L, SEMA5B, TRAF2

Column: pcbi.1004765.s016.xlsx-A_Reactome_gene_lists-Unnamed_738
Genes (7): GPR161, GSTT2, LBP, OR51E1, OR8B2, SEMG1, TRAF3

Column: pcbi.1004765.s016.xlsx-A_Reactome_gene_lists-Unnamed_739
Genes (8): GPR17, GSTT2B, LCK, OR51E2, OR8B3, SARS2, SENP1, TRAF6

Column: pcbi.1004765.s016.xlsx-A_Reactome_gene_lists-Unnamed_740
Genes (8): GPR18, GSTZ1, LCP2, OR51F1, OR8B4, SCO1, SENP2, TRAT1

Column: pcbi.1004765.s016.xlsx-A_Reactome_gene_lists-Unnamed_741
Genes (8): GPR31, GUK1, LGALS3, OR51F2, OR8B8, SCO2, SENP5, TREM1

Column: pcbi.1004765.s016.xlsx-A_Reactome_gene_lists-Unnamed_742
Genes (8): GPR37, GUSB, LGALS9, OR51G1, OR8D1, SEC11A, SERP1, TREM2

Column: pcbi.1004765.s016.xlsx-A_Reactome_gene_lists-Unnamed_743
Genes (8): GPR37L1, GXYLT1, LGMN, OR51G2, OR8D2, SEC11C, SERPINA1, TREX1

Column: pcbi.1004765.s016.xlsx-A_Reactome_gene_lists-Unnamed_744
Genes (6): GPR39, GXYLT2, LILRA1, OR8D4, SEC61A1, TRIB3

Column: pcbi.1004765.s016.xlsx-A_Reactome_gene_lists-Unnamed_745
Genes (8): GPR4, GYG1, LILRA2, OR51I1, OR8G1, SEC61A2, SFTPA1, TRIM21

Column: pcbi.1004765.s016.xlsx-A_Reactome_gene_lists-Unnamed_746
Genes (7): GPR55, GYG2, LILRA3, OR51I2, SEC61B, SFTPA2, TRIM25

Column: pcbi.1004765.s016.xlsx-A_Reactome_gene_lists-Unnamed_747
Genes (7): GPR65, GYS1, LILRA4, OR8G5, SEC61G, SFTPB, TRIM32

Column: pcbi.1004765.s016.xlsx-A_Reactome_gene_lists-Unnamed_748
Genes (8): GPR68, GYS2, LILRA5, OR51L1, OR8H1, SEH1L, SFTPC, TRIM56

Column: pcbi.1004765.s016.xlsx-A_Reactome_gene_lists-Unnamed_749
Genes (8): GPRC6A, HAAO, LILRA6, OR51M1, OR8H2, SERPINE1, SFTPD, TSC2

Column: pcbi.1004765.s016.xlsx-A_Reactome_gene_lists-Unnamed_750
Genes (8): GRAP, HACD1, LILRB1, OR51Q1, OR8H3, SESN1, SHC1, TXK

Column: pcbi.1004765.s016.xlsx-A_Reactome_gene_lists-Unnamed_751
Genes (8): GRAP2, HACD2, LILRB2, OR51S1, OR8I2, SESN2, SKIC2, TXN

Column: pcbi.1004765.s016.xlsx-A_Reactome_gene_lists-Unnamed_752
Genes (8): GRB10, HACD3, LILRB3, OR51T1, OR8J1, SESN3, SLC17A5, TXNIP

Column: pcbi.1004765.s016.xlsx-A_Reactome_gene_lists-Unnamed_753
Genes (8): GRB2, HACD4, LILRB4, OR51V1, OR8J2, SET, SLC25A12, TYROBP

Column: pcbi.1004765.s016.xlsx-A_Reactome_gene_lists-Unnamed_754
Genes (8): GRB7, HACL1, LILRB5, OR52A1, OR8J3, SF3A1, SLC25A13, UBA3

Column: pcbi.1004765.s016.xlsx-A_Reactome_gene_lists-Unnamed_755
Genes (7): GREM2, HADH, LIMK1, OR8K1, SF3A2, SLC25A4, UBA52

Column: pcbi.1004765.s016.xlsx-A_Reactome_gene_lists-Unnamed_756
Genes (8): GRIN1, HADHA, LNPEP, OR52A5, OR8K3, SF3A3, SLC25A6, UBA7

Column: pcbi.1004765.s016.xlsx-A_Reactome_gene_lists-Unnamed_757
Genes (8): GRIN2A, HADHB, LRR1, OR52B2, OR8K5, SF3B1, SLC30A5, UBB

Column: pcbi.1004765.s016.xlsx-A_Reactome_gene_lists-Unnamed_758
Genes (8): GRIN2B, HAGH, LRRC41, OR52B4, OR8S1, SF3B2, SLC30A6, UBC

Column: pcbi.1004765.s016.xlsx-A_Reactome_gene_lists-Unnamed_759
Genes (8): GRIN2C, HAL, LRRFIP1, OR52B6, OR8U1, SF3B3, SLC30A7, UBE2D1

Column: pcbi.1004765.s016.xlsx-A_Reactome_gene_lists-Unnamed_760
Genes (8): GRIN2D, HAO1, LRSAM1, OR52D1, OR8U8, SF3B4, SLC30A8, UBE2D2

Column: pcbi.1004765.s016.xlsx-A_Reactome_gene_lists-Unnamed_761
Genes (8): GRK1, HAS1, LTA, OR52E1, OR8U9, SF3B5, SLC34A1, UBE2D3

Column: pcbi.1004765.s016.xlsx-A_Reactome_gene_lists-Unnamed_762
Genes (7): GRK4, HAS2, LTB, OR52E2, SF3B6, SLC34A2, UBE2K

Column: pcbi.1004765.s016.xlsx-A_Reactome_gene_lists-Unnamed_763
Genes (8): GRK5, HAS3, LTBR, OR52E4, OR9A2, SFN, SLC35A1, UBE2L6

Column: pcbi.1004765.s016.xlsx-A_Reactome_gene_lists-Unnamed_764
Genes (8): GRK7, HBA1, LTF, OR52E5, OR9A4, SIN3A, SMC1A, UBE2M

Column: pcbi.1004765.s016.xlsx-A_Reactome_gene_lists-Unnamed_765
Genes (8): GRM1, HBB, LTN1, OR52E6, OR9G1, SIN3B, SMC3, UBE2N

Column: pcbi.1004765.s016.xlsx-A_Reactome_gene_lists-Unnamed_766
Genes (8): GRM2, HDAC3, LY86, OR52E8, OR9G4, SIRT1, SMC5, UBE2V1

Column: pcbi.1004765.s016.xlsx-A_Reactome_gene_lists-Unnamed_767
Genes (8): GRM3, HDC, LY96, OR52H1, OR9G9, SKI, SMC6, UNC93B1

Column: pcbi.1004765.s016.xlsx-A_Reactome_gene_lists-Unnamed_768
Genes (8): GRM4, HELZ2, LYN, OR52I1, OR9I1, SKIL, SNCA, VAV1

Column: pcbi.1004765.s016.xlsx-A_Reactome_gene_lists-Unnamed_769
Genes (8): GRM5, HEXA, MADCAM1, OR52I2, OR9K2, SLBP, SP100, VAV2

Column: pcbi.1004765.s016.xlsx-A_Reactome_gene_lists-Unnamed_770
Genes (8): GRM6, HEXB, MALT1, OR52J3, OR9Q1, SMAD2, SPCS1, VAV3

Column: pcbi.1004765.s016.xlsx-A_Reactome_gene_lists-Unnamed_771
Genes (8): GRM7, HGD, MAP2K1, OR52K1, OR9Q2, SMAD3, SPCS2, VCL

Column: pcbi.1004765.s016.xlsx-A_Reactome_gene_lists-Unnamed_772
Genes (8): GRM8, HIBADH, MAP2K2, OR52K2, OXER1, SMAD4, SPCS3, VTN

Column: pcbi.1004765.s016.xlsx-A_Reactome_gene_lists-Unnamed_773
Genes (8): GRP, HIBCH, MAP2K3, OR52L1, OXGR1, SMAD7, SPHK1, VWF

Column: pcbi.1004765.s016.xlsx-A_Reactome_gene_lists-Unnamed_774
Genes (7): GRPR, HK1, MAP2K4, OXT, SMARCA5, SPON1, WAS

Column: pcbi.1004765.s016.xlsx-A_Reactome_gene_lists-Unnamed_775
Genes (8): GSK3A, HK2, MAP2K6, OR52M1, OXTR, SMARCD3, SPON2, WASF1

Column: pcbi.1004765.s016.xlsx-A_Reactome_gene_lists-Unnamed_776
Genes (8): GSK3B, HK3, MAP2K7, OR52N1, P2RY1, SMC1A, SRD5A3, WASF2

Column: pcbi.1004765.s016.xlsx-A_Reactome_gene_lists-Unnamed_777
Genes (8): GUCA1A, HLCS, MAP3K1, OR52N2, P2RY10, SMG1, SRP14, WASF3

Column: pcbi.1004765.s016.xlsx-A_Reactome_gene_lists-Unnamed_778
Genes (8): GUCA1B, HMBS, MAP3K11, OR52N4, P2RY11, SMG5, SRP19, WASL

Column: pcbi.1004765.s016.xlsx-A_Reactome_gene_lists-Unnamed_779
Genes (8): GUCA1C, HMGCL, MAP3K14, OR52N5, P2RY12, SMG6, SRP54, WDR83

Column: pcbi.1004765.s016.xlsx-A_Reactome_gene_lists-Unnamed_780
Genes (8): GUCY2D, HMGCR, MAP3K3, OR52P1, P2RY13, SMG7, SRP68, WIPF1

Column: pcbi.1004765.s016.xlsx-A_Reactome_gene_lists-Unnamed_781
Genes (8): GUCY2F, HMGCS1, MAP3K7, OR52R1, P2RY14, SMG8, SRP72, WIPF2

Column: pcbi.1004765.s016.xlsx-A_Reactome_gene_lists-Unnamed_782
Genes (8): GZMB, HMGCS2, MAP3K8, OR52W1, P2RY2, SMG9, SRP9, WIPF3

Column: pcbi.1004765.s016.xlsx-A_Reactome_gene_lists-Unnamed_783
Genes (7): H2AB1, HMMR, MAPK1, P2RY4, SMN1, SRPRA, XRCC5

Column: pcbi.1004765.s016.xlsx-A_Reactome_gene_lists-Unnamed_784
Genes (8): H2AX, HMOX1, MAPK10, OR56A1, P2RY6, SMURF2, SRPRB, XRCC6

Column: pcbi.1004765.s016.xlsx-A_Reactome_gene_lists-Unnamed_785
Genes (7): H2AZ1, HMOX2, MAPK11, OR56A3, PDE10A, SNAPC1, YES1

Column: pcbi.1004765.s016.xlsx-A_Reactome_gene_lists-Unnamed_786
Genes (8): H2BC12L, HNMT, MAPK12, OR56A4, PDE11A, SNAPC2, SSR1, YWHAB

Column: pcbi.1004765.s016.xlsx-A_Reactome_gene_lists-Unnamed_787
Genes (8): H3-3A, HPD, MAPK13, OR56A5, PDE1A, SNAPC3, SSR2, ZBP1

Column: pcbi.1004765.s016.xlsx-A_Reactome_gene_lists-Unnamed_788
Genes (7): HBEGF, HPGD, MAPK14, OR56B1, PDE1B, SNAPC4, SSR3

Column: pcbi.1004765.s016.xlsx-A_Reactome_gene_lists-Unnamed_789
Genes (7): HCAR1, HPGDS, MAPK3, OR56B2, PDE2A, SNAPC5, SSR4

Column: pcbi.1004765.s016.xlsx-A_Reactome_gene_lists-Unnamed_790
Genes (7): HCAR2, HPRT1, MAPK7, OR56B4, PDE3A, SNRNP200, ST3GAL1

Column: pcbi.1004765.s016.xlsx-A_Reactome_gene_lists-Unnamed_791
Genes (7): HCAR3, HPSE, MAPK8, OR5A1, PDE3B, SNRNP25, ST3GAL2

Column: pcbi.1004765.s016.xlsx-A_Reactome_gene_lists-Unnamed_792
Genes (7): HCRT, HPSE2, MAPK9, OR5A2, PDE4A, SNRNP35, ST3GAL3

Column: pcbi.1004765.s016.xlsx-A_Reactome_gene_lists-Unnamed_793
Genes (6): HCRTR1, HS2ST1, MAPKAP1, PDE4B, SNRNP40, ST3GAL4

Column: pcbi.1004765.s016.xlsx-A_Reactome_gene_lists-Unnamed_794
Genes (7): HCRTR2, HS3ST1, MAPKAPK2, OR5AC2, PDE4C, SNRNP48, ST3GAL5

Column: pcbi.1004765.s016.xlsx-A_Reactome_gene_lists-Unnamed_795
Genes (7): HDAC1, HS3ST2, MAPKAPK3, OR5AK2, PDE4D, SNRNP70, ST3GAL6

Column: pcbi.1004765.s016.xlsx-A_Reactome_gene_lists-Unnamed_796
Genes (6): HDAC10, HS3ST3A1, MARK3, PDE7A, SNRPA, ST6GAL1

Column: pcbi.1004765.s016.xlsx-A_Reactome_gene_lists-Unnamed_797
Genes (7): HDAC11, HS3ST3B1, MASP1, OR5AL1, PDE7B, SNRPA1, ST6GAL2

Column: pcbi.1004765.s016.xlsx-A_Reactome_gene_lists-Unnamed_798
Genes (7): HDAC2, HS3ST4, MASP2, OR5AN1, PDE8A, SNRPB, ST6GALNAC1

Column: pcbi.1004765.s016.xlsx-A_Reactome_gene_lists-Unnamed_799
Genes (7): HDAC3, HS3ST5, MAVS, OR5AP2, PDE8B, SNRPB2, ST6GALNAC2

Column: pcbi.1004765.s016.xlsx-A_Reactome_gene_lists-Unnamed_800
Genes (7): CGAS, HDAC4, HS3ST6, OR5AR1, PDPK1, SNRPD1, ST6GALNAC3

Column: pcbi.1004765.s016.xlsx-A_Reactome_gene_lists-Unnamed_801
Genes (7): HDAC5, HS6ST1, MBL2, OR5AS1, PDYN, SNRPD2, ST6GALNAC4

Column: pcbi.1004765.s016.xlsx-A_Reactome_gene_lists-Unnamed_802
Genes (7): HDAC6, HS6ST2, MDM2, OR5AU1, PENK, SNRPD3, ST6GALNAC5

Column: pcbi.1004765.s016.xlsx-A_Reactome_gene_lists-Unnamed_803
Genes (7): HDAC7, HS6ST3, MEF2A, OR5B12, PF4, SNRPE, ST6GALNAC6

Column: pcbi.1004765.s016.xlsx-A_Reactome_gene_lists-Unnamed_804
Genes (7): HDAC8, HSD11B1, MEF2C, OR5B17, PIK3CA, SNRPF, ST8SIA1

Column: pcbi.1004765.s016.xlsx-A_Reactome_gene_lists-Unnamed_805
Genes (7): HDAC9, HSD11B2, MEFV, OR5B2, PIK3CB, SNRPG, ST8SIA2

Column: pcbi.1004765.s016.xlsx-A_Reactome_gene_lists-Unnamed_806
Genes (7): HEBP1, HSD17B1, MGRN1, OR5B21, PIK3CD, SNUPN, ST8SIA3

Column: pcbi.1004765.s016.xlsx-A_Reactome_gene_lists-Unnamed_807
Genes (7): HECW1, HSD17B10, MICA, OR5B3, PIK3CG, SNW1, ST8SIA4

Column: pcbi.1004765.s016.xlsx-A_Reactome_gene_lists-Unnamed_808
Genes (7): HES1, HSD17B11, MICB, OR5C1, PIK3R1, SP1, ST8SIA5

Column: pcbi.1004765.s016.xlsx-A_Reactome_gene_lists-Unnamed_809
Genes (7): HES5, HSD17B12, MID1, OR5D13, PIK3R2, SPCS1, ST8SIA6

Column: pcbi.1004765.s016.xlsx-A_Reactome_gene_lists-Unnamed_810
Genes (6): HEY1, HSD17B3, OR5D14, PIK3R3, SPCS2, STAG1

Column: pcbi.1004765.s016.xlsx-A_Reactome_gene_lists-Unnamed_811
Genes (6): HEY2, HSD17B4, OR5D16, PIK3R5, SPCS3, STAG2

Column: pcbi.1004765.s016.xlsx-A_Reactome_gene_lists-Unnamed_812
Genes (7): HEYL, HSD17B7, MKRN1, OR5D18, PIK3R6, SRP14, STS

Column: pcbi.1004765.s016.xlsx-A_Reactome_gene_lists-Unnamed_813
Genes (7): HGS, HSD3B1, MLST8, OR5F1, PLCB1, SRP19, STT3A

Column: pcbi.1004765.s016.xlsx-A_Reactome_gene_lists-Unnamed_814
Genes (6): HHAT, HSD3B2, MOV10, PLCB2, SRP54, STX1A

Column: pcbi.1004765.s016.xlsx-A_Reactome_gene_lists-Unnamed_815
Genes (7): HHIP, HSD3B7, MRC1, OR5H1, PLCB3, SRP68, STX5

Column: pcbi.1004765.s016.xlsx-A_Reactome_gene_lists-Unnamed_816
Genes (7): HIF1A, HSP90AA1, MRC2, OR5H14, PLCB4, SRP72, SULT1A3

Column: pcbi.1004765.s016.xlsx-A_Reactome_gene_lists-Unnamed_817
Genes (7): H2AC4, HSPG2, MRE11, OR5H15, PLEKHG2, SRP9, SUMF1

Column: pcbi.1004765.s016.xlsx-A_Reactome_gene_lists-Unnamed_818
Genes (7): H2AC6, HYAL1, MS4A2, OR5H2, PLEKHG5, SRPRA, SUMF2

Column: pcbi.1004765.s016.xlsx-A_Reactome_gene_lists-Unnamed_819
Genes (7): H2AC7, HYAL2, MT2A, OR5H6, PLXNB1, SRPRB, SUMO1

Column: pcbi.1004765.s016.xlsx-A_Reactome_gene_lists-Unnamed_820
Genes (7): H2AC14, HYAL3, MTOR, OR5I1, PMCH, SRRM1, SUMO2

Column: pcbi.1004765.s016.xlsx-A_Reactome_gene_lists-Unnamed_821
Genes (7): H2BC1, IDH1, MX1, OR5J2, PNOC, SRSF1, SUMO3

Column: pcbi.1004765.s016.xlsx-A_Reactome_gene_lists-Unnamed_822
Genes (7): H2BC3, IDH2, MX2, OR5K1, POMC, SRSF11, SYVN1

Column: pcbi.1004765.s016.xlsx-A_Reactome_gene_lists-Unnamed_823
Genes (6): IDH3A, MYD88, OR5K2, PPBP, SRSF2, TATDN2

Column: pcbi.1004765.s016.xlsx-A_Reactome_gene_lists-Unnamed_824
Genes (6): H2BC5, IDH3B, MYH2, OR5K3, PPY, SRSF3

Column: pcbi.1004765.s016.xlsx-A_Reactome_gene_lists-Unnamed_825
Genes (7): H2BC9, IDH3G, MYH9, OR5K4, PRKCA, SRSF4, TBCA

Column: pcbi.1004765.s016.xlsx-A_Reactome_gene_lists-Unnamed_826
Genes (7): H2BC11, IDI1, MYO10, OR5L1, PRKCB, SRSF5, TBCB

Column: pcbi.1004765.s016.xlsx-A_Reactome_gene_lists-Unnamed_827
Genes (7): H2BC12, IDI2, MYO1C, OR5L2, PRKCD, SRSF6, TBCC

Column: pcbi.1004765.s016.xlsx-A_Reactome_gene_lists-Unnamed_828
Genes (7): H2BC13, IDO1, MYO5A, OR5M1, PRKCE, SRSF7, TBCD

Column: pcbi.1004765.s016.xlsx-A_Reactome_gene_lists-Unnamed_829
Genes (7): H2BC14, IDO2, MYO9B, OR5M10, PRKCG, SRSF9, TBCE

Column: pcbi.1004765.s016.xlsx-A_Reactome_gene_lists-Unnamed_830
Genes (7): H2BC15, IDS, NCAM1, OR5M11, PRKCH, SSB, TCF7L2

Column: pcbi.1004765.s016.xlsx-A_Reactome_gene_lists-Unnamed_831
Genes (7): H2BC17, IDUA, NCF1, OR5M3, PRKCQ, SSR1, TCP1

Column: pcbi.1004765.s016.xlsx-A_Reactome_gene_lists-Unnamed_832
Genes (7): H3C1, IL4I1, NCF2, OR5M8, PROK1, SSR2, TDG

Column: pcbi.1004765.s016.xlsx-A_Reactome_gene_lists-Unnamed_833
Genes (7): H4C1, IMPA1, NCF4, OR5M9, PROK2, SSR3, TFG

Column: pcbi.1004765.s016.xlsx-A_Reactome_gene_lists-Unnamed_834
Genes (7): H2AC18, IMPA2, NCK1, OR5P2, PROKR1, SSR4, TGFA

Column: pcbi.1004765.s016.xlsx-A_Reactome_gene_lists-Unnamed_835
Genes (7): H2AC20, IMPDH1, NCKAP1, OR5P3, PROKR2, SSRP1, TGFBI

Column: pcbi.1004765.s016.xlsx-A_Reactome_gene_lists-Unnamed_836
Genes (7): H2BC21, IMPDH2, NCKAP1L, OR8U3, PTAFR, SUDS3, THBS1

Column: pcbi.1004765.s016.xlsx-A_Reactome_gene_lists-Unnamed_837
Genes (7): H3C15, INPP1, NCKIPSD, OR5T1, PTGDR, SUGP1, THBS2

Column: pcbi.1004765.s016.xlsx-A_Reactome_gene_lists-Unnamed_838
Genes (7): H2BC26, INPP4A, NCR1, OR5T2, PTGDR2, SUPT16H, THSD1

Column: pcbi.1004765.s016.xlsx-A_Reactome_gene_lists-Unnamed_839
Genes (7): H3-4, INPP4B, NCR2, OR5T3, PTGER1, SUPT4H1, THSD4

Column: pcbi.1004765.s016.xlsx-A_Reactome_gene_lists-Unnamed_840
Genes (7): ARHGAP45, INPP5A, NCR3, OR5V1, PTGER2, SUPT5H, THSD7A

Column: pcbi.1004765.s016.xlsx-A_Reactome_gene_lists-Unnamed_841
Genes (7): HRAS, INPP5B, NCR3LG1, OR5W2, PTGER3, SURF1, THSD7B

Column: pcbi.1004765.s016.xlsx-A_Reactome_gene_lists-Unnamed_842
Genes (7): HRH1, INPP5D, NEDD4, OR6A2, PTGER4, SUV39H1, TIMM10

Column: pcbi.1004765.s016.xlsx-A_Reactome_gene_lists-Unnamed_843
Genes (7): HRH2, INPP5E, NEDD4L, OR6B1, PTGFR, SUZ12, TIMM10B

Column: pcbi.1004765.s016.xlsx-A_Reactome_gene_lists-Unnamed_844
Genes (7): HRH3, INPP5J, NEFL, OR6B2, PTGIR, TACO1, TIMM13

Column: pcbi.1004765.s016.xlsx-A_Reactome_gene_lists-Unnamed_845
Genes (7): HRH4, INPP5K, NF1, OR6B3, PTH, TAF1, TIMM17A

Column: pcbi.1004765.s016.xlsx-A_Reactome_gene_lists-Unnamed_846
Genes (7): HSD17B1, INPPL1, NFATC1, OR6C1, PTH1R, TAF10, TIMM17B

Column: pcbi.1004765.s016.xlsx-A_Reactome_gene_lists-Unnamed_847
Genes (7): HSD17B6, INS, NFATC2, OR6C2, PTH2, TAF11, TIMM21

Column: pcbi.1004765.s016.xlsx-A_Reactome_gene_lists-Unnamed_848
Genes (7): HSP90AA1, INSIG1, NFATC3, OR6C3, PTH2R, TAF12, TIMM22

Column: pcbi.1004765.s016.xlsx-A_Reactome_gene_lists-Unnamed_849
Genes (7): HSPB1, INSIG2, NFKB1, OR6C4, PTHLH, TAF13, TIMM23

Column: pcbi.1004765.s016.xlsx-A_Reactome_gene_lists-Unnamed_850
Genes (7): HSPG2, IP6K1, NFKB2, OR6C6, PYY, TAF1A, TIMM44

Column: pcbi.1004765.s016.xlsx-A_Reactome_gene_lists-Unnamed_851
Genes (7): HTR1A, IP6K2, NFKBIA, OR6C65, QRFP, TAF1B, TIMM50

Column: pcbi.1004765.s016.xlsx-A_Reactome_gene_lists-Unnamed_852
Genes (7): HTR1B, IP6K3, NFKBIB, OR6C68, QRFPR, TAF1C, TIMM8A

Column: pcbi.1004765.s016.xlsx-A_Reactome_gene_lists-Unnamed_853
Genes (7): HTR1D, IPMK, NFKBIE, OR6C70, RAC1, TAF1D, TIMM8B

Column: pcbi.1004765.s016.xlsx-A_Reactome_gene_lists-Unnamed_854
Genes (7): HTR1E, IPPK, NLRC4, OR6C74, RAC2, TAF1L, TIMM9

Column: pcbi.1004765.s016.xlsx-A_Reactome_gene_lists-Unnamed_855
Genes (7): HTR1F, IQGAP1, NLRC5, OR6C75, RAMP1, TAF2, TLN1

Column: pcbi.1004765.s016.xlsx-A_Reactome_gene_lists-Unnamed_856
Genes (7): HTR2A, ISCU, NLRP1, OR6C76, RAMP2, TAF3, TMED10

Column: pcbi.1004765.s016.xlsx-A_Reactome_gene_lists-Unnamed_857
Genes (7): HTR2B, ISYNA1, NLRP3, OR6F1, RAMP3, TAF4, TMED2

Column: pcbi.1004765.s016.xlsx-A_Reactome_gene_lists-Unnamed_858
Genes (7): HTR2C, ITPA, NLRP4, OR6J1, RASGRF2, TAF4B, TOMM20

Column: pcbi.1004765.s016.xlsx-A_Reactome_gene_lists-Unnamed_859
Genes (7): HTR4, ITPK1, NLRX1, OR6K2, RASGRP1, TAF5, TOMM22

Column: pcbi.1004765.s016.xlsx-A_Reactome_gene_lists-Unnamed_860
Genes (7): HTR5A, ITPKA, NOD1, OR6K3, RASGRP2, TAF6, TOMM40

Column: pcbi.1004765.s016.xlsx-A_Reactome_gene_lists-Unnamed_861
Genes (7): HTR6, ITPKB, NOD2, OR6K6, RGR, TAF9, TOMM5

Column: pcbi.1004765.s016.xlsx-A_Reactome_gene_lists-Unnamed_862
Genes (7): HTR7, ITPKC, NOS1, OR6M1, RGS1, TAF9B, TOMM6

Column: pcbi.1004765.s016.xlsx-A_Reactome_gene_lists-Unnamed_863
Genes (7): IAPP, ITPR1, NOS2, OR6N1, RGS10, TARBP2, TOMM7

Column: pcbi.1004765.s016.xlsx-A_Reactome_gene_lists-Unnamed_864
Genes (7): IFT122, ITPR2, NOS3, OR6N2, RGS11, TARS1, TOMM70

Column: pcbi.1004765.s016.xlsx-A_Reactome_gene_lists-Unnamed_865
Genes (7): IFT140, ITPR3, NPEPPS, OR6P1, RGS12, TARS2, TPP1

Column: pcbi.1004765.s016.xlsx-A_Reactome_gene_lists-Unnamed_866
Genes (7): IFT172, IVD, NR4A1, OR6Q1, RGS14, TBL1X, TPR

Column: pcbi.1004765.s016.xlsx-A_Reactome_gene_lists-Unnamed_867
Genes (7): IFT52, IYD, NRAS, OR6S1, RGS17, TBL1XR1, TRAM1

Column: pcbi.1004765.s016.xlsx-A_Reactome_gene_lists-Unnamed_868
Genes (7): IFT57, KCNB1, NRG1, OR6T1, RGS18, TBP, TRAPPC1

Column: pcbi.1004765.s016.xlsx-A_Reactome_gene_lists-Unnamed_869
Genes (7): IFT88, KCNC2, NRG2, OR6V1, RGS19, TBX5, TRAPPC10

Column: pcbi.1004765.s016.xlsx-A_Reactome_gene_lists-Unnamed_870
Genes (7): IGF1, KCNG2, NRG3, OR6X1, RGS2, TCEA1, TRAPPC2

Column: pcbi.1004765.s016.xlsx-A_Reactome_gene_lists-Unnamed_871
Genes (7): ELOC, IGF1R, KCNJ11, NRG4, OR6Y1, RGS20, TRAPPC2L

Column: pcbi.1004765.s016.xlsx-A_Reactome_gene_lists-Unnamed_872
Genes (6): ELOB, IGF2, KCNS3, OR7A10, RGS21, TRAPPC3

Column: pcbi.1004765.s016.xlsx-A_Reactome_gene_lists-Unnamed_873
Genes (7): ELOA, IGF2BP1, KDSR, NUP107, OR7A17, RGS4, TRAPPC4

Column: pcbi.1004765.s016.xlsx-A_Reactome_gene_lists-Unnamed_874
Genes (6): IHH, KERA, NUP133, RGS6, TDG, TRAPPC5

Column: pcbi.1004765.s016.xlsx-A_Reactome_gene_lists-Unnamed_875
Genes (7): IKBKB, KHK, NUP153, OR7A5, RGS7, TDRD1, TRAPPC6A

Column: pcbi.1004765.s016.xlsx-A_Reactome_gene_lists-Unnamed_876
Genes (7): IKBKG, KMO, NUP155, OR7C1, RGS8, TDRD12, TRAPPC6B

Column: pcbi.1004765.s016.xlsx-A_Reactome_gene_lists-Unnamed_877
Genes (7): IL17RD, KPNB1, NUP160, OR7C2, RGS9, TDRD6, TRAPPC9

Column: pcbi.1004765.s016.xlsx-A_Reactome_gene_lists-Unnamed_878
Genes (7): IL2, KYNU, NUP188, OR7D2, RHO, TDRD9, TSHB

Column: pcbi.1004765.s016.xlsx-A_Reactome_gene_lists-Unnamed_879
Genes (7): IL2RA, L2HGDH, NUP205, OR7D4, RHOA, TDRKH, TSPYL2

Column: pcbi.1004765.s016.xlsx-A_Reactome_gene_lists-Unnamed_880
Genes (7): IL2RB, LALBA, NUP210, OR7E24, RHOB, TEAD1, TTF1

Column: pcbi.1004765.s016.xlsx-A_Reactome_gene_lists-Unnamed_881
Genes (7): IL2RG, LBR, NUP214, OR7G1, RHOC, TEAD2, TTR

Column: pcbi.1004765.s016.xlsx-A_Reactome_gene_lists-Unnamed_882
Genes (7): IL3, LCAT, NUP35, OR7G2, RHOG, TEAD3, TUBA1A

Column: pcbi.1004765.s016.xlsx-A_Reactome_gene_lists-Unnamed_883
Genes (7): IL3RA, LCLAT1, NUP37, OR7G3, RLN2, TEAD4, TUBA1B

Column: pcbi.1004765.s016.xlsx-A_Reactome_gene_lists-Unnamed_884
Genes (7): IL5, LCT, NUP43, OR8A1, RLN3, TET1, TUBA1C

Column: pcbi.1004765.s016.xlsx-A_Reactome_gene_lists-Unnamed_885
Genes (7): IL5RA, LDHA, NUP50, OR8B12, ROCK1, TET2, TUBA3C

Column: pcbi.1004765.s016.xlsx-A_Reactome_gene_lists-Unnamed_886
Genes (7): IL6, LDHB, NUP54, OR8B2, ROCK2, TET3, TUBA4A

Column: pcbi.1004765.s016.xlsx-A_Reactome_gene_lists-Unnamed_887
Genes (7): IL6R, LDLR, NUP62, OR8B3, RRH, TFAM, TUBB1

Column: pcbi.1004765.s016.xlsx-A_Reactome_gene_lists-Unnamed_888
Genes (7): IL6ST, LDLRAP1, NUP85, OR8B4, RXFP1, TFB2M, TUBB2A

Column: pcbi.1004765.s016.xlsx-A_Reactome_gene_lists-Unnamed_889
Genes (7): INCENP, LGMN, NUP88, OR8B8, RXFP2, TFDP1, TUBB2B

Column: pcbi.1004765.s016.xlsx-A_Reactome_gene_lists-Unnamed_890
Genes (7): INHBA, LHB, NUP93, OR8D1, RXFP3, TFDP2, TUBB3

Column: pcbi.1004765.s016.xlsx-A_Reactome_gene_lists-Unnamed_891
Genes (7): INHBB, LIPC, NUP98, OR8D2, RXFP4, TGIF1, TUBB4A

Column: pcbi.1004765.s016.xlsx-A_Reactome_gene_lists-Unnamed_892
Genes (7): INPP5B, LIPE, NUP58, OR8D4, S1PR1, TGIF2, TUBB4B

Column: pcbi.1004765.s016.xlsx-A_Reactome_gene_lists-Unnamed_893
Genes (7): INS, LMBRD1, NUP42, OR8G1, S1PR2, TGS1, TUBB6

Column: pcbi.1004765.s016.xlsx-A_Reactome_gene_lists-Unnamed_894
Genes (6): INSL3, LMF1, OAS1, S1PR3, THG1L, TUSC3

Column: pcbi.1004765.s016.xlsx-A_Reactome_gene_lists-Unnamed_895
Genes (7): INSL5, LMF2, OAS2, OR8G5, S1PR4, THRA, UAP1

Column: pcbi.1004765.s016.xlsx-A_Reactome_gene_lists-Unnamed_896
Genes (7): INSR, LPA, OAS3, OR8H1, S1PR5, THRB, UBA2

Column: pcbi.1004765.s016.xlsx-A_Reactome_gene_lists-Unnamed_897
Genes (7): INTU, LPCAT1, OASL, OR8H2, SAA1, TIGAR, UBA52

Column: pcbi.1004765.s016.xlsx-A_Reactome_gene_lists-Unnamed_898
Genes (7): IQCE, LPCAT2, OR8H3, ORAI1, SCT, TNFSF13, UBE2I

Column: pcbi.1004765.s016.xlsx-A_Reactome_gene_lists-Unnamed_899
Genes (7): CNOT12, IQGAP1, LPCAT3, OR8I2, OSBPL1A, SCTR, UGGT1

Column: pcbi.1004765.s016.xlsx-A_Reactome_gene_lists-Unnamed_900
Genes (7): IQGAP2, LPCAT4, OR8J1, OSCAR, SHC1, TNPO1, UGGT2

Column: pcbi.1004765.s016.xlsx-A_Reactome_gene_lists-Unnamed_901
Genes (7): IQGAP3, LPGAT1, OR8J2, OTUD5, SOS1, TNRC6A, USO1

Column: pcbi.1004765.s016.xlsx-A_Reactome_gene_lists-Unnamed_902
Genes (7): IRAK1, LPIN1, OR8J3, P2RX7, SOS2, TNRC6B, USP11

Column: pcbi.1004765.s016.xlsx-A_Reactome_gene_lists-Unnamed_903
Genes (7): IRS1, LPIN2, OR8K1, PAG1, SST, TNRC6C, VAMP2

Column: pcbi.1004765.s016.xlsx-A_Reactome_gene_lists-Unnamed_904
Genes (7): IRS2, LPIN3, OR8K3, PAK1, SSTR1, TP53, VBP1

Column: pcbi.1004765.s016.xlsx-A_Reactome_gene_lists-Unnamed_905
Genes (7): IRS4, LPL, OR8K5, PAK2, SSTR2, TP53RK, VDAC1

Column: pcbi.1004765.s016.xlsx-A_Reactome_gene_lists-Unnamed_906
Genes (7): ITCH, LRP2, OR8S1, PAK3, SSTR3, TP63, VKORC1

Column: pcbi.1004765.s016.xlsx-A_Reactome_gene_lists-Unnamed_907
Genes (7): GALNT17, ITGA2B, LRPPRC, OR8U1, PANX1, SSTR4, TPR

Column: pcbi.1004765.s016.xlsx-A_Reactome_gene_lists-Unnamed_908
Genes (7): ITGAV, LSS, OR8U8, PAQR3, SSTR5, TPRKB, WFS1

Column: pcbi.1004765.s016.xlsx-A_Reactome_gene_lists-Unnamed_909
Genes (7): ITGB1, LTA4H, OR8U9, PRKN, SUCNR1, TRAM1, WIPI1

Column: pcbi.1004765.s016.xlsx-A_Reactome_gene_lists-Unnamed_910
Genes (6): ITGB3, LTC4S, PCBP2, TAAR1, TRDMT1, WRN

Column: pcbi.1004765.s016.xlsx-A_Reactome_gene_lists-Unnamed_911
Genes (7): ITGB3BP, LUM, OR9A2, PDCD1, TAAR2, TRIM28, XBP1

Column: pcbi.1004765.s016.xlsx-A_Reactome_gene_lists-Unnamed_912
Genes (6): ITPR1, LYPLA1, OR9A4, PDCD1LG2, TRIM33, XPC

Column: pcbi.1004765.s016.xlsx-A_Reactome_gene_lists-Unnamed_913
Genes (7): ITPR2, LYRM4, OR9G1, PDE1A, TAAR5, TRIT1, XRCC4

Column: pcbi.1004765.s016.xlsx-A_Reactome_gene_lists-Unnamed_914
Genes (7): ITPR3, LYVE1, OR9G4, PDE1B, TAAR6, TRMT1, XRN2

Column: pcbi.1004765.s016.xlsx-A_Reactome_gene_lists-Unnamed_915
Genes (7): ITSN1, MAOA, OR9G9, PDE1C, TAAR8, TRMT10A, YIF1A

Column: pcbi.1004765.s016.xlsx-A_Reactome_gene_lists-Unnamed_916
Genes (7): JAG1, MAOB, OR9I1, PDGFA, TAAR9, TRMT11, YKT6

Column: pcbi.1004765.s016.xlsx-A_Reactome_gene_lists-Unnamed_917
Genes (7): JAG2, MAPKAPK2, OR9K2, PDGFB, TAC1, TRMT112, ZBTB17

Column: pcbi.1004765.s016.xlsx-A_Reactome_gene_lists-Unnamed_918
Genes (7): JAK1, MARCKS, OR9Q1, PDGFRA, TAC3, TYW2, ZDHHC2

Column: pcbi.1004765.s016.xlsx-A_Reactome_gene_lists-Unnamed_919
Genes (6): JAK2, MAT1A, OR9Q2, PDGFRB, TACR1, TRMT13

Column: pcbi.1004765.s016.xlsx-A_Reactome_gene_lists-Unnamed_920
Genes (6): JAK3, MAT2A, OXER1, PDIA3, TACR2, TRMT44

Column: pcbi.1004765.s016.xlsx-A_Reactome_gene_lists-Unnamed_921
Genes (6): JUN, MAT2B, OXGR1, PDPK1, TACR3, TRMT5

Column: pcbi.1004765.s016.xlsx-A_Reactome_gene_lists-Unnamed_922
Genes (6): JUNB, MBOAT1, OXT, PEA15, TAS2R1, TRMT6

Column: pcbi.1004765.s016.xlsx-A_Reactome_gene_lists-Unnamed_923
Genes (6): JUP, MBOAT2, OXTR, PEBP1, TAS2R10, TRMT61A

Column: pcbi.1004765.s016.xlsx-A_Reactome_gene_lists-Unnamed_924
Genes (6): ANOS1, MBOAT7, P2RY1, PELI1, TAS2R13, TRNT1

Column: pcbi.1004765.s016.xlsx-A_Reactome_gene_lists-Unnamed_925
Genes (6): KALRN, MBTPS1, P2RY10, PELI2, TAS2R14, TSC1

Column: pcbi.1004765.s016.xlsx-A_Reactome_gene_lists-Unnamed_926
Genes (6): KAT2A, MBTPS2, P2RY11, PELI3, TAS2R16, TSC2

Column: pcbi.1004765.s016.xlsx-A_Reactome_gene_lists-Unnamed_927
Genes (6): KAT2B, MCCC1, P2RY12, PHB1, TAS2R19, TSEN15

Column: pcbi.1004765.s016.xlsx-A_Reactome_gene_lists-Unnamed_928
Genes (6): KAT5, MCCC2, P2RY13, PHLPP1, TAS2R20, TSEN2

Column: pcbi.1004765.s016.xlsx-A_Reactome_gene_lists-Unnamed_929
Genes (6): KBTBD7, MCEE, P2RY14, PHLPP2, TAS2R3, TSEN34

Column: pcbi.1004765.s016.xlsx-A_Reactome_gene_lists-Unnamed_930
Genes (6): KDM1A, MDH1, P2RY2, PIAS1, TAS2R30, TSEN54

Column: pcbi.1004765.s016.xlsx-A_Reactome_gene_lists-Unnamed_931
Genes (6): KDM4C, MDH2, P2RY4, PIK3AP1, TAS2R31, TSN

Column: pcbi.1004765.s016.xlsx-A_Reactome_gene_lists-Unnamed_932
Genes (6): KDR, ME1, P2RY6, PIK3C3, TAS2R38, TSNAX

Column: pcbi.1004765.s016.xlsx-A_Reactome_gene_lists-Unnamed_933
Genes (6): KEL, MED1, PAQR3, PIK3CA, TAS2R39, TTF1

Column: pcbi.1004765.s016.xlsx-A_Reactome_gene_lists-Unnamed_934
Genes (6): KIDINS220, MED10, PDE10A, PIK3CB, POLR1F, TAS2R4

Column: pcbi.1004765.s016.xlsx-A_Reactome_gene_lists-Unnamed_935
Genes (6): KIF14, MED11, PDE11A, PIK3CD, TAS2R40, TXN

Column: pcbi.1004765.s016.xlsx-A_Reactome_gene_lists-Unnamed_936
Genes (6): KIF18A, MED12, PDE1A, PIK3R1, TAS2R41, TXNL4A

Column: pcbi.1004765.s016.xlsx-A_Reactome_gene_lists-Unnamed_937
Genes (6): KIF2A, MED13, PDE1B, PIK3R2, TAS2R42, TXNRD1

Column: pcbi.1004765.s016.xlsx-A_Reactome_gene_lists-Unnamed_938
Genes (6): KIF2B, MED13L, PDE1C, PIK3R3, TAS2R43, TYW1

Column: pcbi.1004765.s016.xlsx-A_Reactome_gene_lists-Unnamed_939
Genes (6): KIF2C, MED14, PDE2A, PIK3R4, TAS2R45, TYW3

Column: pcbi.1004765.s016.xlsx-A_Reactome_gene_lists-Unnamed_940
Genes (6): KIF3A, MED15, PDE3A, PIN1, TAS2R46, TYW5

Column: pcbi.1004765.s016.xlsx-A_Reactome_gene_lists-Unnamed_941
Genes (6): KIF5A, MED16, PDE3B, PJA1, TAS2R5, U2AF1

Column: pcbi.1004765.s016.xlsx-A_Reactome_gene_lists-Unnamed_942
Genes (6): KIF5B, MED17, PDE4A, PJA2, TAS2R50, U2AF2

Column: pcbi.1004765.s016.xlsx-A_Reactome_gene_lists-Unnamed_943
Genes (6): KIF7, MED18, PDE4B, PLA2G6, TAS2R60, UBA52

Column: pcbi.1004765.s016.xlsx-A_Reactome_gene_lists-Unnamed_944
Genes (6): KISS1, MED19, PDE4C, PLCG1, TAS2R7, UBB

Column: pcbi.1004765.s016.xlsx-A_Reactome_gene_lists-Unnamed_945
Genes (6): KISS1R, MED20, PDE4D, PLCG2, TAS2R8, UBC

Column: pcbi.1004765.s016.xlsx-A_Reactome_gene_lists-Unnamed_946
Genes (6): KIT, MED21, PDE7A, PLD1, TAS2R9, UBE2D1

Column: pcbi.1004765.s016.xlsx-A_Reactome_gene_lists-Unnamed_947
Genes (6): KITLG, MED22, PDE7B, PLD2, TBXA2R, UBE2D3

Column: pcbi.1004765.s016.xlsx-A_Reactome_gene_lists-Unnamed_948
Genes (6): KL, MED23, PDE8A, PLD3, TIAM1, UBTF

Column: pcbi.1004765.s016.xlsx-A_Reactome_gene_lists-Unnamed_949
Genes (6): KLB, MED24, PDE8B, PLD4, TIAM2, UHRF1

Column: pcbi.1004765.s016.xlsx-A_Reactome_gene_lists-Unnamed_950
Genes (6): KLC1, MED25, PDGFA, PML, TRH, UPF1

Column: pcbi.1004765.s016.xlsx-A_Reactome_gene_lists-Unnamed_951
Genes (6): KLC2, MED26, PDGFB, POLR1C, TRHR, UPF2

Column: pcbi.1004765.s016.xlsx-A_Reactome_gene_lists-Unnamed_952
Genes (6): KLC3, MED27, PDGFRA, POLR1D, TRIO, UPF3A

Column: pcbi.1004765.s016.xlsx-A_Reactome_gene_lists-Unnamed_953
Genes (6): KLC4, MED29, PDGFRB, POLR2E, TRPC3, UPF3B
